Source: Rummagene, which extracts columns of genes from supplementary tables. Genes are given as human symbols even where the study used another organism, and not in the table's order.

Genes (12): KRAS, MAGEC2, SAGE1, SMOX, RIT1, RAF1, PTPN11, MAGEC1, SOS1, BRDT, NRAS, LZTR1
Column: microorganisms-10-02267.nxml--Isolate_Code
Caption: the surface tension reduction (compared to pure water) for these strains are summarized in **Table 1**  Biosurfactant-activity screening assayNS1NS2NS3NS4NS5NS6NS8CT7CT9CT10CT11CT12CT14PAO1Neg

Paper: PMC9694877
